Paper: PMC12906238
Source: Rummagene, which extracts columns of genes from supplementary tables. Genes are given as human symbols even where the study used another organism, and not in the table's order.

Column: IJE-2026-8372639.nxml-TABLE_1-Target
Genes (6): CDH1, E2F2, MDC1, SNAI1, SNAI2, VIM
